Paper: PMC10008621
Gene lists read by software from the paper's tables and supplementary files (Rummagene). Names were converted to human gene symbols, whatever the organism studied; row order is not kept.

Column: 41467_2023_37030_MOESM3_ESM.xlsx-Sheet_1-Gene
Caption: isolated from FFPE slices using the Qiagen RNeasy FFPE Kit, followed by hybridization of **1**  Supplementary Data 1
Genes (284): ADM, ADORA2A, AKT1, ANGPT2, ARG1, ATM, AXL, BCL2, BIRC5, BLK, BLM, BRCA1, BRCA2, BRIP1, BTLA, C1QA, C1QB, CCL13, CCL18, CCL2, CCL20, CCL21, CCL22, CCL4, CCL5, CCL7, CCND1, CCR2, CCR4, CCR5, CD14, CD163, CD19, CD1C, CD2, CD209, CD244, CD247, CD27, CD274, CD276, CD28, CD38, CD3D, CD3E, CD3G, CD4, CD40, CD40LG, CD44, CD47, CD48, CD6, CD68, CD69, CD70, CD74, CD79A, CD79B, CD80, CD84, CD86, CD8A, CD8B, CDKN2A, CEACAM3, CMKLR1, CPA3, CSF1R, CSF2, CSF2RB, CSF3R, CTAG1B, CTLA4, CTSS, CTSW, CX3CL1, CX3CR1, CXCL1, CXCL10, CXCL11, CXCL12, CXCL13, CXCL2, CXCL5, CXCL8, CXCL9, CXCR2, CXCR3, CXCR4, CXCR6, CYBB, DLL4, EGFR, EIF2AK2, ENTPD1, EOMES, FAS, FASLG, FCAR, FCGR1A, FCGR2B, FCGR3B, FCRL2, FGF13, FOXP3, FPR1, FUT4, G6PD, GBP1, GNLY, GZMA, GZMB, GZMH, GZMK, GZMM, HAVCR2, HDC, HERC6, HIF1A, HLA-DMA, HLA-DMB, HLA-DOA, HLA-DOB, HLA-DPA1, HLA-DQA1, HLA-DQA2, HLA-DRA, HLA-DRB1, HLA-E, HSD11B1, ICAM1, ICOS, ICOSLG, IDO1, IFI27, IFI35, IFI6, IFIH1, IFIT1, IFIT2, IFIT3, IFITM1, IFITM2, IFNG, IL10, IL10RA, IL12RB2, IL15, IL17A, IL18, IL1A, IL1B, IL2, IL21R, IL2RA, IL2RB, IL2RG, IL4, IL6, IL7R, IRF1, IRF4, IRF9, ISG15, ITGA1, ITGAE, ITGAL, ITGAM, ITGAX, ITGB2, KIR2DL3, KIR3DL1, KIR3DL2, KLRB1, KLRD1, KLRK1, LAG3, LCK, LILRB2, LY9, LYZ, MAGEA1, MAGEA12, MAGEA4, MAGEC2, MELK, MKI67, MLANA, MLH1, MMP9, MRC1, MS4A1, MS4A2, MS4A4A, MSH2, MSH6, MTOR, MX1, MYC, NBN, NCAM1, NCR1, NECTIN2, NFKBIA, NKG7, NOS2, NT5E, OAS1, OAS2, OAS3, OAZ1, PDCD1, PDCD1LG2, PDGFA, PDGFB, PECAM1, PF4, PIK3CA, PIK3CD, PMS2, PNOC, PRF1, PRR5, PSMB10, PSMB9, PTEN, PTGER4, PTGS2, PTPN11, PTPRC, PVR, RAD51, RB1, RORC, RUNX3, S100A12, S100A8, S100A9, SDHA, SELL, SH2D1A, SIGLEC5, SLAMF7, SNAI1, SPIB, STAT1, STAT3, STAT4, STK11IP, TAP1, TBX21, TCL1A, TDO2, TFRC, TGFB1, TIE1, TIGIT, TLR3, TLR7, TLR8, TLR9, TNF, TNFRSF14, TNFRSF17, TNFRSF18, TNFRSF1A, TNFRSF1B, TNFRSF4, TNFRSF9, TNFSF10, TNFSF13B, TNFSF18, TNFSF4, TNFSF9, TPSAB1, TRAT1, TWIST1, UBB, VCAM1, VEGFA, VTCN1, ZAP70, ZEB1
